Paper: PMC6108889
Gene lists read by software from the paper's tables and supplementary files (Rummagene). Names were converted to human gene symbols, whatever the organism studied; row order is not kept.

Column: ijmm-42-04-1837.nxml--Gene_name
Caption: genes, LASSO estimation-based Cox-PH model uncovered 22 genes that were significantly associated with survival (**Table V**)  Twenty-two prognostic genes identified by LASSO-based univariate Cox-proportional hazards modelAZGP1CA9COL22A1CPNE6EN2FERMT1GPC5HES5HIST3H2AHOXB2HOXC10IGFBP6L1CAMLRRC61MSTNNEUROD1NRXN3OLFM1PTPRNPYROXD2RGS7RPL39L
Genes (22): COL22A1, PTPRN, PYROXD2, HES5, RPL39L, GPC5, AZGP1, NEUROD1, OLFM1, IGFBP6, NRXN3, RGS7, LRRC61, FERMT1, L1CAM, H2AC25, CA9, MSTN, HOXC10, HOXB2, EN2, CPNE6
